Paper: PMC6942477
Gene lists read by software from the paper's tables and supplementary files (Rummagene). Names were converted to human gene symbols, whatever the organism studied; row order is not kept.

Column: hukin-70-233.nxml--Category
Caption: technical action was studied considering players who occupied the outer zones of the field (**Table 2**)  Polar coordinate analysis results for the JBI and JBD criteria categories, in relation to the type of contactC1C12C2C23C24C3C4C5
Genes (5): C4A, C3, NUCLEOLIN, C2, C5
